Paper: PMC5364874
Source: Rummagene, which extracts columns of genes from supplementary tables. Genes are given as human symbols even where the study used another organism, and not in the table's order.

Column: or-37-03-1401.nxml--Gene
Caption: miRNA expression was analyzed using the 2−ΔΔCt method. All primer sequences are listed in **Table I**  Sequences of theprimers for quantitative reverse transcriptase real-time polymerase chain reactionmiR-647U6ANK2ZNF609KNDC1TRIM4FAKMMP2MMP12CD44SNAIL1GAPDH
Genes (10): ANK2, CD44, GAPDH, KNDC1, MMP12, MMP2, PTK2, SNAI1, TRIM4, ZNF609
